Paper: PMC1945033
Source: Rummagene, which extracts columns of genes from supplementary tables. Genes are given as human symbols even where the study used another organism, and not in the table's order.

Column: 1471-2148-7-96.nxml--Gene_Aliases
Caption: Seven of the eight human GH**1**  Human Genes Encoding GH18 Family MembersCHIACHIT1CHI3L1 (YKL 40, GP39, TSA1902)CHI3L2 (YKL 39)(LOC149620)OVGP1CTBSCHID1
Genes (5): CHIA, CHID1, CHIT1, CTBS, OVGP1
